Paper: PMC11520344
Source: Rummagene, which extracts columns of genes from supplementary tables. Genes are given as human symbols even where the study used another organism, and not in the table's order.

Column: po-8-e2400284.nxml-TABLE_2-Gene
Genes (10): CDK4, BRCA2, ERBB2, PIK3CA, PTEN, FGFR1, NRAS, NF1, ATM, TSC1
